Gene lists read by software from the paper's tables and supplementary files (Rummagene). Names were converted to human gene symbols, whatever the organism studied; row order is not kept.

Genes (2125): MGAT1, NPDC1, FBLN1, CDH23, ATOX1, NHLRC3, RNH1, FCN2, THBS4, SEMA3G, APOC4, CD209, AKR1B1, LTA4H, PRDX5, PRKAR1B, ROBO1, TOLLIP, NUCB2, LETM1, COL28A1, RIC3, CAMK2G, CSTB, MMP10, CNPY3, MAN2B2, SLITRK4, F11R, IGFBP2, NUCB1, ITPKB, EFNB3, SF3A1, MTAP, ECRG4, FNDC1, SEMA7A, ADAM11, MBL2, GLUD1, CDH13, F2, GDI1, MANSC1, ATP1A3, DNAJC3, SERPINB6, MMP19, POMGNT1, PRSS2, ADGRL3, CETP, CDH7, COPB2, CNPY4, AHSG, FDPS, GNB3, S100A1, MEGF6, EPHA10, PGLYRP2, GOLIM4, ITGB4, MINPP1, MAP2K2, CD320, ADGRB2, MCFD2, LAMA3, CST1, PCDHB15, PMCH, TNFRSF11B, ATP6AP2, PLEC, TXNDC5, MOG, FAM3B, APP, CHL1, ACO1, CTSF, HYAL1, MYG1, CHRDL2, SPINT1, TMEM132B, VAMP2, PREP, GYG1, CST4, NRGN, H1-0, ADAMTS13, HS6ST2, HLA-DRB1, APOA2, LDHA, GALNT6, HSPA1B, PCDH9, BST1, MAN1C1, SEMA6C, PCDHB5, TDRD7, C4B, PODXL, SARAF, FOLR1, CX3CL1, PET117, QSOX2, SLC4A1, DLST, COL6A1, IL27RA, ITGB2, GPC5, QDPR, PRRT1, FBLN2, SFTPB, CNTNAP4, TYRO3, NUTF2, CA14, PENK, MESD, GYPA, APOC2, SCN2A, LAMA2, PLXNC1, CADM2, ARSA, BACE1, LILRA2, MASP2, GPI, MRC2, VCAN, CPAMD8, PTPRB, NRN1, F10, MARCKS, GOT2, CDH4, PPP1R14A, LRP1, MAMDC2, FLNB, ACTN4, BASP1, OMD, ABHD14A, GLO1, GALNT13, LASP1, LTBP1, COLEC11, GAL3ST3, DNM1, B4GAT1, CTHRC1, CNTNAP2, NCR3LG1, VASN, SORCS2, PCDHGA4, RELT, ITIH3, LEFTY2, THBS2, XYLT1, LOXL3, EPHA6, FREM2, GAS6, EML2, GALNT1, C4BPB, VAT1L, SLC2A1, ADAM22, FCGR3B, OLFML2A, NFASC, FLNA, ACTB, LRRC4, GUCA2A, S100B, RGMA, HSPB1, SECTM1, PSMB1, ATIC, AKAP12, MAN2B1, EXT1, PFN2, GLRX, ITGB1, PRRG1, P3H1, LBP, FAH, JCHAIN, CXCL16, BMP4, HEG1, TAFA1, IL18BP, PCDHB10, KIAA1549L, ITM2B, SFTPD, CRELD1, CADM1, RHOC, THY1, OLFML3, JAML, CYCS, SFRP4, ARPC4, ANK1, LPL, LYNX1, LTF, PGLS, NOTCH3, SLC39A10, ARL8B, IMPA1, IFNAR2, RPE, PCSK9, SLC39A12, BLMH, CLU, AMPH, NIT2, UXS1, KRT19, MYRF, NXPH3, TOMM22, ALCAM, MMP14, RNF112, GALNT7, PDIA3, GSN, CXCL10, GASK1B, WIF1, TNFSF13B, BMP1, UNC5A, PCDHAC2, KRT14, UBQLN2, TRHDE, PROC, PAPPA2, NAGA, MATN2, CLIC1, GMFB, KDR, CXCL12, CRYM, PSAP, SLITRK3, HMCN1, MIA, SLIT3, CNDP1, CLUL1, C5, CALCA, NRP2, PTPRS, TAGLN2, FBN1, TENM1, CNRIP1, APOE, PTHLH, CALY, EEF1G, CHI3L2, CDH15, PTPRK, CD58, LILRB4, S100A6, PCSK5, BRINP1, HBA1, NID2, FGFR3, NCAM2, B3GNT9, PEA15, ERLIN2, TNFRSF6B, CD86, IL24, EDNRB, MSN, CALU, MFAP2, ZYX, GC, FAM171B, CD163, HEBP2, ACE, FCGR2C, PSMB5, TGFBR3, SEZ6L, B4GALT3, MYOC, ADAMTS3, IGFBP3, ARPC2, HSP90AA1, FUT1, PAFAH1B1, LGMN, TAGLN, CTSC, PGK1, CNTN2, SELENOW, AMIGO1, SNED1, ACLY, PPIA, DBI, MANBA, SHISA4, LRP1B, DDR2, CYTL1, CALD1, DSC1, SIAE, CILP, GPX3, SMPDL3A, VIT, STX12, LUZP2, VSIG4, TGOLN2, CHST7, IMPG2, AMBP, SLC25A6, NTRK2, GDF15, F12, CLEC7A, SHISA6, DCN, GORASP2, AKAP11, HPRT1, ASPRV1, FN1, EFEMP2, CNTFR, MMP17, CFL1, FGG, ITIH5, CSF2RA, AZGP1, NICOL1, AQP4, RRBP1, GLIPR2, THSD4, CD300LF, RTBDN, SCG3, ADAMTSL5, RAN, VGF, CHST6, KRT17, ADAMTS2, SPRING1, BAMBI, NQO2, CLEC14A, ATP2B2, PLXNB1, SERPIND1, PEBP1, ZNF605, WFIKKN2, ANTXR1, TAGLN3, PARK7, FTL, DISP3, CANX, GAA, TGM2, SPOCK2, EFNA5, FKRP, PROCR, ALDOA, EPHB1, PON1, CAP1, PCSK1N, RAB14, OTUB1, CCDC134, GOT1, MDK, PGM2, ADGRL1, GALNT2, AMY2A, MXRA5, GALNT11, DPP7, CYRIB, ELFN2, BPNT1, ACTR3, IST1, TPBG, COLEC12, GPLD1, HSPA4, DIPK1C, GPC1, LRIG2, KRT5, RBP3, MAP4, KRT77, EPHB4, RPIA, CPM, SBSN, ADM, IDH1, TFPI, IGFBP6, FOLR2, C1QTNF5, NBR1, LAMP1, FABP7, ADD1, AARS1, TM9SF3, COCH, PRSS23, NPNT, DCHS1, PVALB, COMP, STAU1, OSMR, CD55, MMP28, SLURP2, C16orf89, LPP, FZD3, VWF, NELL1, PLOD1, TSKU, TTR, MAT2B, LGALS1, TIMP1, SPP1, USP14, CNP, ST3GAL6, PAPPA, CFHR1, NUDT1, HGFAC, OBP2A, PTPRN2, CEL, LAMC1, MYLK, SUSD5, SULF1, APOA4, SPARCL1, NLGN3, KRT6B, AVP, PON2, UQCC4, ACP2, ADGRL2, ACVR1B, CHGB, OXT, FKBP4, RAD23A, SEZ6L2, RNASE2, SLC6A1, FZD1, DSP, ENTPD4, CFL2, SLITRK5, VWC2, STAM, G6PD, VIP, APOM, FNDC4, BGN, ADAMDEC1, TENM3, TF, SEMA5A, LXN, TMEM165, NDRG2, PKLR, LAMA1, MAN2A2, IFT25, CTRB1, CDH5, PSMB6, GALNT5, SCG5, NRG3, TALDO1, BLVRA, PCOLCE, FCGR3A, CCT7, UCMA, AP1B1, ADAMTSL4, PTK7, FSCN1, IDS, GKN1, CHST8, LCN2, PSMF1, KRT4, LYVE1, GFAP, TINAGL1, ADGRG2, CLSTN2, BLVRB, IGLON5, FETUB, C1QB, BCAM, COX17, DCC, SLIT2, FAT1, ORM1, ADAMTSL2, SCRG1, PLIN3, CHST3, ENSA, SPINK5, SNCG, TGFB2, CDH11, ASTN2, EPHB2, PDIA4, HABP2, PTPRF, KRT78, IMMT, IL17RD, B4GALT1, NTM, TPM2, DIPK2B, IQGAP1, PRG4, MASP1, KLK7, PCSK6, JAG2, NLGN4Y, TIMP3, PDCD6IP, FHL1, COL23A1, RGS10, SERPINA10, PDGFRB, TNFRSF19, ECI1, SV2C, CDH20, GAP43, UNC5C, SH3BGRL, FREM1, SDF4, STX1A, NCAN, CAMK2B, FLOT2, HCN4, CAPN2, PIGR, NOTCH2, GOLM2, PRADC1, MT2A, CHST14, CDC42, AHSP, SPTB, ADAM15, GLA, TMED7-TICAM2, CAPG, CELSR2, FRZB, HPR, IGFBP5, CCDC126, PSMB7, LRTM1, SNCA, PI16, NT5C, GLB1L, LTBP2, LAMP5, FAM20C, KCNQ2, SPTBN1, TWF2, FCN3, XPNPEP1, DNASE1L1, ERP44, SORCS1, LFNG, ERBB3, FLRT1, IGFBP7, HYOU1, ECM2, HLA-B, MFRP, TMEFF2, LDHB, PSMD5, EFCAB14, NTNG2, CCDC3, TMEM130, KRT6A, MGAT2, VPS26A, PCDH8, HSPD1, COL1A1, SORCS3, GNRH1, CD5L, ZNF648, FAP, CD93, SEL1L, FABP3, NETO2, PRDX6, INHBC, TWSG1, FKBP2, KRT10, THSD7A, ITLN1, FAS, GAS1, PODXL2, HDHD2, MRC1, NPC2, ST6GALNAC1, GSTM3, LIPA, APOD, ENPP5, DLK2, ENG, ATF6, SUCO, EMILIN1, PSME2, TNFRSF1A, EPB41, PAXX, CPN1, GFRA2, MAG, SUGT1, SLC3A2, MTSS2, DNAJB2, NENF, PACSIN1, ENO1, CAB39, NPTX2, ADH5, DBH, ARF3, CRP, PTMA, FMOD, PRCP, TLL1, CNTNAP3, BOC, PSMB3, SIGLEC14, TUBA1A, MXRA8, CRABP2, NCALD, SERPINA1, PTN, CD109, THOP1, MMP24, CA10, IGLL5, PCDHGC3, ACHE, SIGLEC9, DMKN, TXNL1, STMN3, ULBP2, ABRACL, OMG, CPA4, CCN5, PPP5C, CSF1R, TMED4, PDGFRL, SEMA3C, SLITRK6, ARPC3, MT1E, EPDR1, GP1BA, DSCAM, FN3KRP, HAMP, JAG1, RNF11, LINGO1, CHST12, UNC5B, ITIH2, ASL, REG1A, RNASE4, PPBP, PILRA, OSCAR, SUSD2, CCS, ANGPTL7, CLTC, GPR180, NDRG1, CYP21A2, FAT3, SLC6A5, GLTP, AKR1C3, ALDOB, PBXIP1, CDH12, COL4A2, LRRC4B, TAC3, TAC1, AAMDC, RCN2, BCHE, ATF6B, TPI1, TPD52L2, DSTN, COL3A1, STIP1, LSR, PVR, PCDH12, PCDH10, BCAN, NPEPPS, CTSB, CPPED1, EMILIN3, CD99, DDR1, HLA-DQA1, IGF2, COL4A1, GBP1, RAB4B, IRX5, BDNF, CADM4, GALNT4, NTRK3, WNT6, VTN, ADPGK, CFI, PGAM2, TNFSF8, CENPF, CAPZB, KNG1, MMRN1, FAIM2, CASP14, HCRT, REEP2, FIS1, OPCML, ECM1, PCSK7, SLC25A4, C1S, PLA1A, NECAP1, YWHAB, WDR1, GCLM, AHNAK, RMDN1, WFDC2, TLN1, MGAT4B, ISLR2, ATP1B2, CXADR, CORO1A, GDA, PRDX2, SPRN, COL21A1, CNTN5, BSG, CPE, MANEAL, SERPINA5, CDC42EP4, PTPA, SERPINA7, MFAP5, VAPB, TXN2, PODN, CTSS, MEGF8, ITIH1, SYT7, SELENBP1, SLC12A2, CACNA2D3, FSTL4, PTPRM, INAFM2, FLRT2, WFDC1, SYN1, CD47, SEMA6B, CCER2, BMP5, TMEM132A, CRYAB, C1QTNF1, CFHR3, TMEM132D, EMILIN2, PRDX1, SPOCK3, PAMR1, FURIN, ABHD14A-ACY1, TNR, PPIB, SPINT2, PXDN, DNAJB11, SPOCK1, GLDN, ACVR1, ARMH4, FLRT3, FGL2, SPARC, SERPINF1, CALR, KRT2, ERLEC1, ORM2, MT3, AKR1A1, LTBP4, LOC102724023, CD302, BMP7, HBB, IGLL1, NAXD, DDAH2, APOF, CACNA2D1, SMOC1, HNRNPD, GNA12, EIF2AK3, DLD, RBBP9, AOC3, PRKAR1A, ANGPTL2, SFRP1, PROZ, HEXA, SNCB, LAMTOR5, CHID1, CCK, ERBB4, RTN4RL1, ADAMTS8, SEMA3F, OLFM1, PTPRD, PKD1, BAX, NELL2, UBE2I, PSMA6, UST, ADAMTS1, CFHR2, DDRGK1, SEMA4D, MTPN, BTN2A2, LRP4, CRIM1, SYT11, DPEP2, PLD4, SKP1, POMK, AMY2B, MEGF9, POFUT4, MSTN, STX1B, PA2G4, PFN1, APOC3, SLC5A5, WSCD1, APOB, KITLG, LRTM2, C4BPA, STOM, AP2A2, SERPINA3, EFEMP1, UBL4A, C1RL, HTRA1, CAPZA1, EEF2, SERPINA6, DSG2, LCAT, C4A, LGI1, QPCT, CANT1, CPXM2, NEO1, PLEKHB1, SFRP2, PTGES3, B3GNT2, PLA2R1, ATP1A1, EXTL2, LRP11, PTPRN, CEMIP, NXPH4, SOD2, KCTD12, HSPA8, PRRT3, EIF5A2, COL5A3, MPI, CRABP1, SQSTM1, GALNS, ENPP4, DYNC1I2, DHH, RECK, ABCA2, GPX1, CKMT1A, SOD3, ADAMTS4, PALM, CDH8, THBS3, SPP2, NRCAM, RBP4, CCL18, EGFL8, GFUS, OSTM1, LAMC3, HEPACAM, UBE2V2, ITGAM, H4C1, ICAM1, SYT1, RELN, B4GALT5, ST6GALNAC2, CSGALNACT1, CA2, PLXNA3, NIF3L1, ANPEP, FNDC9, ACYP1, PLD3, HAGH, SCN2B, CRK, NSF, ESM1, PSMB4, ENTPD6, ST8SIA3, DPP6, ADAMTSL3, COL16A1, ARSG, P4HB, NPY, VSNL1, MDH1, GSTM2, LGALS7, TXNDC17, CNTN6, GBA1, CBLN2, EDN3, CNTN1, CRB2, PSMA4, GAPDH, PDIA2, YWHAQ, CRYZ, CPQ, PLXNB3, GPC6, EPB42, MIF, C1GALT1, BSCL2, PSMC3, RMDN3, TNXB, ADGRB1, PSMD9, COL12A1, FAM234B, HEXB, SHISA7, RAB6B, SCN1B, PTPRZ1, PGM1, ITM2C, PLXDC1, PCDHGC5, TLL2, SCRN1, NDST1, DPYSL2, CAND1, KLK11, SCGB1A1, SEMA3D, HLA-DPA1, FAM3C, FKBP7, DDAH1, FRRS1L, TPM3, RAD23B, LGI3, HIBADH, SPON1, FAM3A, TPH1, GNG12, MAP2, METRNL, YME1L1, PCDHB8, H2AC20, UBE2L3, CCL14, FBN2, ASTN1, OLFM2, CAT, FBLN5, GFRA1, SCG2, VLDLR, CORO1B, GPC4, ENDOD1, KCNE5, EXTL1, NPPC, OLFML1, FZD6, SEMA3A, CARTPT, COL5A1, HS6ST3, TMOD1, DSC2, BMPR2, NECTIN2, FGFR1, SPINK1, YWHAG, SERPINI1, CLEC3B, FABP5, GALNT17, NME1-NME2, FSTL3, BTD, CAPN1, SELL, FGA, SLC9D1, PLA2G15, ITGAV, RBP1, PYGL, GASK1A, FAM171A1, PRNP, FGF12, MGRN1, ADGRG1, FSTL5, MAN2A1, ARL3, EPHA7, LRP2, CCT6A, GRB2, IGSF21, DAG1, CBR1, CA11, CPVL, SELENOP, PON3, ALPL, TNFRSF8, SPTA1, DPP10, RNF13, GRP, SYNJ2BP-COX16, DNASE1, HP, CD300A, UBL3, CLIC6, GABARAPL2, CTSL, CAMK2D, TMEM132C, CFHR5, FABP4, OAF, FABP1, CSRP1, CST3, CARHSP1, BMP6, PRKCSH, SEMA3E, CACNA2D2, NT5E, RAB35, COL1A2, INHBA, FXYD6, FAM241B, FLNC, ROR1, VCAM1, H1-3, B3GNT8, PCP4, MMRN2, CSF1, CHIT1, SLITRK1, NLGN2, CHST10, CAST, SUMF2, ZP2, F11, FSTL1, CD81, EFHD2, F7, ERAP2, PLXNA4, COL6A3, PDCD6, MAP1LC3A, FKBP1A, EGFLAM, S100A8, GNPDA1, PTPRJ, FUCA1, RAP1B, CD46, ANXA1, ACAN, PCSK1, CRTAP, PZP, RGN, NPC1, WARS1, VNN1, TRH, CHSY3, ITGBL1, ESD, PYGB, MAPT, MXRA7, PSMA7, LY6H, CFD, VSTM2A, HACD3, PRDX3, APCS, C11orf87, PLXDC2, DDT, CDH18, ADCYAP1, ENOPH1, SERPINA4, TMEM59, SEC23IP, CUTA, LSAMP, YIPF3, SHISA5, JAM2, EIF3J, GSTP1, EFNB1, CFH, QSOX1, COTL1, SUMO2, PGAM1, PDGFA, CHI3L1, ANGPTL1, ADGRB3, ACYP2, CDH9, OXR1, PTPRR, PCSK2, UCHL1, GRN, PRRT2, CHST15, ATP6AP1, ROBO4, SAA1, YWHAH, TMEM25, SNAP25, DPP3, VMO1, THBS1, EIF4G3, B4GALT2, LAYN, MATN4, FTH1, ITGA7, TBCA, RPN1, GGH, SIL1, CD8A, SLC1A2, ADGRF5, C12orf76, ALB, ASPN, NGF, APMAP, MGP, CLEC11A, C1QL1, CTSV, PITPNA, CRHBP, FCGR2A, ITM2A, IGSF8, PGRMC1, BPNT2, L1CAM, PGM5, CFHR4, CDH19, CLIC4, GPR158, ASAH1, GRIA4, CD83, SORL1, TOR1B, CEND1, GABARAPL1, RNASE1, IGSF1, XYLT2, MOXD1, CPLX2, CA4, ADA2, PLG, SPTAN1, KRT13, GSTM4, NUDC, HLA-DRA, DCBLD2, A4GALT, MANEA, LMAN1, CSMD2, LDLRAD3, DCD, PDE3A, ADGRG6, TMEM59L, SCUBE2, SORT1, ADAMTSL1, KRT16, CNDP2, NSFL1C, SLC38A10, UGP2, CRISP3, CACHD1, CRTAC1, RAB4A, LAIR1, NRP1, AHCY, S100A4, SCARF1, ASGR2, SERPINB1, EZR, FIBIN, FGFR2, F9, HK1, PIK3IP1, ICAM5, TPPP3, H3-3A, B4GALNT4, LAMA5, NOMO2, AGA, ARHGDIA, KRT1, VIM, CDH22, GALNT15, SHH, ST13, EHD1, RSU1, SIRPA, ELN, IGSF3, NXPH1, RNF167, XXYLT1, IFI30, SOD1, CTSO, BKGD, PCDHGB5, SLC12A5, CISD1, NGFR, IGF2R, PEBP4, POLR2M, FAM20A, SERPINE2, APOL1, F3, CD84, BPGM, KIAA0319L, HBD, SBSPON, INHBB, ADIRF, LEAP2, APOH, LRRN1, DYNLL2, GANAB, VCP, APLP1, JAM3, YWHAE, NID1, SPON2, PTPRC, LRIG1, HLA-E, RTN4RL2, NEGR1, CTSD, PCP2, CA3, TMSB4X, DSCAML1, PLXND1, PAM, B3GALNT1, PAPLN, PLXNA2, OLFML2B, GRIA3, CDC50A, RDX, LRRC17, ITFG1, LY75, HLA-A, RXYLT1, SMPD1, SRPX, CD33, DNAJA1, EPHB6, TIE1, CHRD, UNC5D, S100A11, CD177, CGREF1, C11orf96, SPESP1, SST, GALNT18, C1QA, PLA2G7, IFNAR1, CALM3, MAPRE1, MMP2, TNN, PLS3, ANG, LYPD1, FCGBP, S100A13, CPB1, CRELD2, MYH9, SDC4, PPP2R1A, FUCA2, NRXN2, LINGO2, COL15A1, UBE2N, FAM20B, TGFBI, CADM3, B3GAT3, ABI3BP, RGMB, CTSH, NNT, PGD, PIANP, EPCIP, ARHGDIB, CPN2, PCDHGA3, GRM4, PCDHGA9, GSR, MAP1B, APOA1, JUP, TMX3, GCLC, KRT74, CTSZ, IL18, CD200, VWA7, FH, IL6R, LGALS3BP, ALDOC, OGN, CD59, NPPA, RCN1, VAT1, TPP1, SEZ6, PCDHGB6, WBP2, CHAD, LAIR2, DNER, ATRN, IGFBP4, SCN4B, MSLN, CPLX1, SNX12, SAA2-SAA4, NDRG4, C8G, HSP90AB1, GPR37, MAPK1, MET, ISM1, PTPRT, EEF1A1, LNPEP, PDGFRA, ADO, SVEP1, ATRNL1, C1GALT1C1, NEFM, ANTXR2, NDST4, PCMT1, ABHD14B, CBLN4, ICOSLG, RNASET2, AFM, NHERF1, CD99L2, RTN4, PCDHGA6, KIRREL3, EDA2R, HSPE1, POMC, ADAM17, EPHB3, GNPTG, PSAT1, ARPC5, NOTCH1, LGALS3, PDIA6, APOC1, TCTN3, LAMP2, ENO2, LINGO3, FUT8, AP2B1, SEMA4A, TAFA2, CNR1, NCAM1, YWHAZ, C7, FGFBP2, HAPLN4, RPLP2, IGF1, COL5A2, LY86, NETO1, CLMP, ALDH9A1, ISLR, HRG, CHST1, NECTIN1, ADAM10, GGT5, NEFL, ZNF511-PRAP1, GSS, GABRA3, ICAM2, TKT, IL6ST, GPNMB, KIAA0319, CTBS, MYL6, MATN3, TRAP1, SRGN, TMED3, JPT1, GINM1, CD44, CBLN3, COL11A1, SSC5D, CHCHD2, PKM, CLSTN1, UBC, FOLH1, CD82, C8B, NSG1, TCN2, RPN2, SYT3, TPD52, CD9, CPA1, SERPINF2, SCPEP1, GPR37L1, HAVCR2, PCDH1, MDGA2, SCUBE1, SDC2, PLXNA1, PRKCG, WNT4, C1QC, HSP90B1, SDC1, MANF, C1QL3, ACTG2, POSTN, TAFA5, A1BG, NUDT5, TFG, MILR1, NPTX1, ENPP6, HBG1, LMAN2, CD14, EDIL3, ENPP2, LCP1, CCT4, NRSN2, CLN5, GNS, PLAUR, HAPLN2, MAN1B1, HSPA13, CPB2, GALC, MPZL1, STAB1, HS6ST1, FAM174A, CSPG4, UBA1, CD74, PCDH17, S1PR1, CREG1, ST6GALNAC5, C1QTNF4, C1R, EPHA4, JPT2, SULF2, AJAP1, NDNF, PCBP2, NTS, PCYOX1, SCN3B, CAPS, KREMEN1, KLK6, ADAM28, C6, TLN2, HSPG2, SERPINA2, PROS1, ROBO2, TRMT2A, GRID2, PNP, MARCKSL1, TREM2, TMED9, KRT9, PSMA5, TNC, COL6A2, NEDD8-MDP1, LRFN2, PNOC, MST1, HPX, IL1RAP, UFM1, PCDHGC4, FBLN7, ATP1A2, LILRA4, SEMA4C, C8A, ARHGAP36, IGSF11, MTMR4, MFAP4, LOXL1, CALB1, ACP1, PF4V1, CNTNAP5, NLGN1, HINT1, PFKL, CLTB, HLA-DRB3, CDH2, EXTL3, GLB1, LTBP3, GLOD4, PDCD1LG2, LRG1, ACTN1, C1orf56, PCDHA4, CFP, TMEM132E, MYH11, PEPD, PPT1, STMN1, CDH6, MEPE, SEMA4B, MPST, C3, SERPINE1, PCDH7, AK1, NRXN3, SEMA6A, PPP1R7, MRPL33, FGB, CST6, ASPH, CDH1, SLPI, PCDHGA7, PRELP, CTSW, NRXN1, F13A1, GALNT16, IL1RAPL1, EPB41L2, CKB, DRAXIN, KIAA1549, NECTIN3, PECAM1, VAPA, ALDH1A1, NPTXR, ADD2, PDGFD, APLP2, RAC2, PSMA1, RTN4R, SMPDL3B, PPP3R1, SH3BGRL3, DKK3, MDGA1, CRISPLD1, TXN, TNFRSF12A, GLG1, RETREG2, MYDGF, RIDA, NBL1, RAB11B, PPM1L, CLSTN3, TFRC, ANGPTL4, CHGA, PCYOX1L, KLK10, F13B, A2M, STC1, HHIP, DSC3, MIA3, MELTF, NAGLU, ANXA2, RARRES2, MMP16, CDH3, PXYLP1, MFGE8, NRN1L, SMS, HAPLN1, PTPRU, RNASE6, GSTO1, CAMK2A, PCDH18, MDH2, RNPEP, GREM2, YKT6, GDF11, CNTN3, APRT, EXT2, SDCBP, PEDS1-UBE2V1, BIN1, CTSA, CAPZA2, CBLN1, ART3, TPM1, GNPDA2, CSPG5, LAMA4, ST8SIA4, GALNT10, SCUBE3, ERAP1, ACP5, AEBP1, PDYN, HEPH, ST8SIA5, ST6GAL2, IL1R1, CPZ, PTPRG, CCN3, LRRTM2, TNFSF12, AHSA1, CDC37, STX7, B4GALNT1, MAT2A, KPRP, STC2, H2BC21, NMB, PCDHB3, TXNRD1, MGAT5, SEMA3B, HLA-C, LHPP, NPTN, IDUA, ADAM9, TUBB4B, POLE, IGFBPL1, LDLR, OS9, KYAT1, LRP8, GIP, BOLA2, SYT2, TIMP2, SGCE, COL18A1, UFC1, LDLRAD2, ADAM23, CCN2, RTN1, PLOD2, CPXM1, COL26A1, HSPA5, GABBR1, FJX1, EFNA1, ALAD, MCAM, GRIA2, AP2A1, IGFALS, UBE2D3, FAT2, ITIH4, SELENOM, SLITRK2, MLEC, C9, PSMA3, LPA, CNTN4, TPM4, LOC102724197, GGCT, ME1, PDGFB, EFNB2, CP, GFRA3, PCDHA9, PITHD1, TNFSF12-TNFSF13, MGAT4A, DPM3, CPD, PYCARD, SACS, PCOLCE2, CHRDL1, AGT, PLTP, TRIL, MEGF10, PCDH19, METRN, SELENOF, NAXE, MAN1A1, LUM, LAP3, PAFAH1B3, TGFB1, TIMP4, PPIC, HSPA2, TENM2, PLBD2, SVIP, VSTM2B, MERTK, KLKB1, C2, DDB1, PCDHGA10, NEU1, FXYD1, EGFR, TNFRSF21, FCGRT, EPHA5, CALB2, DPT, SEMA6D, NCSTN, GAL3ST4, F5, TMPRSS5, COL14A1, NEFH, CDHR1, SHBG, AXL, CCDC80, DENR, KIF5A, LAMB2, ESAM, MARCO, TPST1, DGCR2, SLC4A10, DNASE2, KIT, CDH10, LAMB1, CD248, COA3, PLXNB2, GM2A, AQP1, PDGFC, ATP1B1, NTNG1, PYCR3, S100A9, SERPING1, VCL, GOLM1, AGRN, LY96, ST6GAL1, FAM177A1, PTGDS, GGT7, CZIB, EMC7, WSCD2, GDI2, ANXA5, BID, DEFA1, EBI3, MAN1A2, SLIT1, VWA1, PLOD3
Column: 12014_2024_9507_MOESM2_ESM.xlsx-Batch3-Gene_Symbol

Paper: PMC11437921 (part 3 of 14)
